Paper: PMC12809930
Gene lists read by software from the paper's tables and supplementary files (Rummagene). Names were converted to human gene symbols, whatever the organism studied; row order is not kept.

Column: 12859_2025_6332_MOESM1_ESM.xlsx-response-cluster-0-gene
Genes (80): ACAT2, ADGRG3, ADIRF, ARMCX1, ASCC1, ATL3, C14orf132, C3orf18, CC2D2B, CD72, COL11A2, CPQ, DORIP1, DTNA, EFNB3, ERLIN2, ESRRA, FADS3, FAT3, FRMD3, FXYD6, G6PD, GAA, HARBI1, HCFC2, HECTD2, HMBOX1, HMBS, HPSE, HSPA6, HTR3A, IGF2BP3, ISCU, ITPA, JUN, KIAA0040, KIF26A, LRCH1, LTBP3, MCM5, MTCL2, MVK, PCNA, PDIA4, PIGV, POU2F2, PPIF, PPP3CC, PRDM5, PSAT1, QKI, QTMAN, RAB5IF, RALGPS2, S100A9, SAMD11, SCARF1, SEL1L3, SIM2, SLC14A1, SLC50A1, SLC68A1, SNRNP25, SNX32, SOCS2, SPCS1, SSC4D, STAC3, TCP11L2, TIMD4, TMC8, TMEM187, TMT1B, TRAK2, TRMT10A, TRPM2, TSEN15, WDSUB1, ZDHHC18, ZNF660

Column: 12859_2025_6332_MOESM1_ESM.xlsx-response-cluster-1-gene
Genes (124): ACAD9, ACSM5, ADCY2, ADGRV1, AGAP1, AIMP2, ANG, ANGPTL6, ANKHD1, ANKRD37, ANKRD61, APOBR, ARCN1, ATP1A1, ATP5MG, AVL9, BDNF, BIRC7, BLM, BORCS5, C9orf152, CCNE2, CD44, CDC6, CDC7, CDKAL1, CEP72, CEP85, CHEK1, CLU, COA1, CRIPT, CRTAP, DAP, DCPH1, DNAH1, DNAJC24, DONSON, DPH2, DUT, E2F1, E2F7, E2F8, ERI3, EXO5, FCGR2A, FKTN, FMO5, GART, GLO1, GTF3C6, H1-5, H2AC11, H2BC15, H2BC17, H4C1, HAUS5, HLA-DRB5, KCNMB3, KNTC1, LAIR1, LASP1, LILRA2, MAST3, MED12, MELK, MFF, MPHOSPH10, MTA2, MYH7B, NCAPD3, NCAPG2, NDC80, NDUFA11, NEMP1, NGDN, NHS, NLRP1, NRAS, NUP42, OLA1, PABPN1, PACS1, PCNX1, PJA2, PMPCA, POLA1, POLD3, POLE4, POLR2K, PRC1, PRDM15, PRPF38A, PSMD1, PTBP1, RABL6, RECQL4, RIMOC1, SEPTIN2, SETD5, SIX2, SLC3A2, SPIN2A, SRSF3, SRSF6, STAMBPL1, STYX, TACC1, TIGD7, TMEM33, TRMT11, TROAP, TSN, TTC6, UBA5, UBE4A, USP37, ZBTB34, ZDHHC4, ZNF367, ZNF416, ZNF610, ZNF684, ZNF850

Column: 12859_2025_6332_MOESM1_ESM.xlsx-response-cluster2-gene
Genes (62): ABHD14B, ALG12, APOL6, ARHGDIB, ARRDC5, ASF1A, BARD1, CALHM2, CAMK4, CASTOR2, CD3D, CLEC2D, CTLA4, DCTN3, ELF1, FBXL4, FBXO30, FXYD1, GTF2A1L, GYPC, HLA-DOB, IMP4, JAZF1, KBTBD7, LOXL3, MAN2B2, METTL24, NDUFB8, NFATC2, OXNAD1, PAK1IP1, PDCD1, PNPLA6, PYHIN1, QTGAL, RBM48, RESF1, SCAF8, SIRPG, SLC25A19, SLC38A12, SLC6A12, SNRNP200, SP140, SSNA1, STAT4, SURF2, SYNGAP1, SYNJ1, TIMM8A, TMEM129, TRAT1, ZBP1, ZNF30, ZNF324B, ZNF558, ZNF575, ZNF675, ZNF708, ZNF85, ZRSR2, ZSCAN9
